Paper: PMC4545863
Gene lists read by software from the paper's tables and supplementary files (Rummagene). Names were converted to human gene symbols, whatever the organism studied; row order is not kept.

Column: 12891_2015_682_MOESM1_ESM.xlsx-Sheet1-Unnamed_1
Genes (12): MMP2, MMP9, ADAMTS5, MMP13, MMP3, GAPDH, MT-CO2, MMP8, NOS2, IL6, ACAN, SOX9
